Paper: PMC6920370
Source: Rummagene, which extracts columns of genes from supplementary tables. Genes are given as human symbols even where the study used another organism, and not in the table's order.

Column: 41598_2019_Article_55832.nxml--Gene
Caption: We identified variants with high confidence for **1**  Summary of 10 disorders with established high reliable causative variantsNR5A1TTC8(BBS8)CNVEDAUPK3ASTK11APCGAMTCHMATXN3
Genes (8): APC, ATXN3, CHM, EDA, GAMT, NR5A1, STK11, UPK3A
